Gene lists read by software from the paper's tables and supplementary files (Rummagene). Names were converted to human gene symbols, whatever the organism studied; row order is not kept.

Genes (43): RXRB PRKCA TP53RK SIK2 PPP2R1A PTBP1 CDC25A PTPN22 IRAK1 LCK SNRK PPFIA1 MAP3K11 TRPV5 PIN1 GMFB PPP2CB PIM1 TRPM7 PPP1R12B WWP2 BLK PPP5C PPEF1 PHKA2 RAF1 EEF2K DUSP5 CKS2 SH2D1A ABL1 PTPRM NR1I3 CDC14A PPP3CA SMG1 ERBB4 AKAP11 OBSCN EGLN1 CALM1 PPP4R1 PPEF2
Column: v1.xml-Table_2-ExperimentalGenes

Paper: PMC5859574
